Paper: PMC10815278
Source: Rummagene, which extracts columns of genes from supplementary tables. Genes are given as human symbols even where the study used another organism, and not in the table's order.

Column: MCS006298Her.nxml-Table_2-Gene
Genes (7): ABL1 ALK FGFR2 GNAS JAK3 MET SMO
